Paper: PMC11011857
Gene lists read by software from the paper's tables and supplementary files (Rummagene). Names were converted to human gene symbols, whatever the organism studied; row order is not kept.

Column: cells-13-00602.nxml-Table_2-Gene_Protein
Genes (7): CLDN4 LCN2 MSLN PSCA S100A4 SFN TFF2
